Paper: PMC10769863
Gene lists read by software from the paper's tables and supplementary files (Rummagene). Names were converted to human gene symbols, whatever the organism studied; row order is not kept.

Column: pnas.2307086120.sapp.pdf-14-Kinase
Genes (8): SIK3, MARK2, MARK4, BRSK1, MARK3, MARK1, BRSK2, SIK1

Column: pnas.2307086120.sapp.pdf-15-Kinase
Genes (13): SIK1, FYN, CSK, LCK, BLK, SRC, LYN, RIPK3, BMX, BTK, SIK3, FGR, TNK2
